Paper: PMC10806268 (part 63 of 167)
Source: Rummagene, which extracts columns of genes from supplementary tables. Genes are given as human symbols even where the study used another organism, and not in the table's order.

Column: mmc5.xlsx-h_all_v2022_1_Hs_symbols-Unnamed_171
Genes (1133): ABCD1, ABCD2, ABCG1, ABHD4, ABL1, ACAD9, ACE, ACE2, ACER2, ACMSD, ACP5, ACSL1, ACSM3, ACTC1, ACTL6B, ACVR2B, ADAM15, ADAM18, ADAMTS1, ADAMTS16, ADCY10, ADCY8, ADGRB3, ADH1C, ADIPOQ, ADORA2A, ADORA2B, ADRA2A, ADRB2, AFAP1L1, AGAP2, AGER, AGO3, AGT, AGTR2, AHR, AIF1, AKR1C3, AKT1, AKT2, ALDH3A2, ALDH8A1, ALG13, ALPK2, ALPL, AMBP, AMER1, AMOT, ANGPT1, ANGPTL4, ANKK1, ANKRD1, ANKRD17, ANLN, ANO1, ANO8, ANXA11, ANXA6, APBA3, APOA2, APOD, APOE, APOL2, APP, APPL2, APTX, ARFGEF1, ARG2, ARHGAP30, ARHGAP35, ARHGAP5, ARHGEF2, ARHGEF5, ARL2, ARLN, ARPC5, ARRB1, ARRB2, ASB2, ASB4, ASH1L, ATF4, ATF7IP, ATOH7, ATP11C, ATP13A5, ATP1B3, ATP2A2, ATP2B1, ATP2B2, ATP6V0A2, ATRX, AURKA, AUTS2, AXIN2, B4GALT1, B4GALT5, BAIAP3, BAK1, BAX, BBS2, BBS5, BCL10, BCL2L1, BCL6, BDKRB2, BDNF, BET1L, BHMT2, BLOC1S6, BMP10, BMP15, BMP2K, BMP4, BMPR2, BRSK1, BTBD17, BTK, BUB1B, BUB3, C1QC, C2CD2L, C9, CA6, CAB39, CACNA1D, CACNA1G, CACNA1S, CACNB2, CACNB4, CALR, CANX, CAPN1, CAPZB, CARD8, CASP9, CATSPER3, CAV1, CAV3, CBARP, CBLC, CBLN1, CBR1, CCDC22, CCDC50, CCDC63, CCDC93, CCHCR1, CCKAR, CCL13, CCL16, CCL19, CCL21, CCL28, CCL3, CCL7, CCN2, CCND2, CCR2, CCSER2, CD1D, CD36, CD81, CDC40, CDCA8, CDH23, CDKL3, CDKN1B, CDT1, CDY1B, CECR2, CEP131, CEP63, CEP78, CFAP69, CFI, CGAS, CH25H, CHD7, CHMP3, CHMP4C, CHMP6, CIMAP3, CKAP5, CLASP2, CLBA1, CLCN4, CLDN3, CLDN5, CLDN7, CLEC2D, CLSTN3, CMKLR1, CMTM2, CNIH3, CNN1, CNOT12, CNOT6, COL19A1, COL1A1, COL22A1, COL2A1, COL4A3, COL4A6, COL5A2, COMMD1, COPS9, COX6A1, COX6A2, COX7B2, COX8A, CP, CPT2, CR1L, CRB2, CREB1, CRHR2, CSNK1D, CSNK2A1, CTH, CTHRC1, CTIF, CTNNB1, CTSD, CTSL, CUL5, CX3CL1, CXCL1, CXCL10, CXCL2, CXCL9, CXCR2, CXCR3, CXXC1, CYFIP1, CYFIP2, CYLD, CYP1B1, CYP2C8, CYP2D7, CYP2E1, CYSLTR1, DAB2IP, DAG1, DAO, DAPK1, DCAF13, DCAF16, DCUN1D4, DDA1, DDB1, DDB2, DDX21, DENND5A, DENND6A, DHCR24, DHRS7C, DHTKD1, DHX30, DIAPH2, DIO2, DKC1, DLG1, DLG4, DLX5, DMBT1, DMRTA2, DNAH14, DNM3, DNMT1, DONSON, DSCAM, DSP, DTL, DUSP22, DVL3, DYNC1H1, DZIP3, EBNA1BP2, EDN1, EEF1A2, EEF1E1, EEF2K, EEPD1, EFHB, EFNA1, EFNA5, EGF, EGFR, EHD3, EIF2AK1, EIF4A2, ELN, EMC7, EMILIN3, ENPP6, EPB41L2, EPB42, EPHA1, EPHA5, EPHB1, EPHX2, EPPK1, EPRS1, ERBB4, ERCC3, ERCC4, ESCO2, ESR2, ETS1, EVI2B, EXO5, EXOC2, EXOC3, EXOSC4, EZR, F11R, F2, F2RL1, F8A2, FAAP20, FANCD2, FASN, FBXO44, FCER1G, FCGR1A, FCN3, FCSK, FDX1, FDXACB1, FEM1A, FER, FGD4, FGF1, FGF2, FGFR1, FGFR2, FGG, FHOD3, FIS1, FKTN, FMN1, FMN2, FMR1, FNTA, FOXP3, FRZB, FUNDC2, FUT2, FUT7, FXR2, FXYD4, FYTTD1, FZD4, FZD5, FZD7, FZR1, GABPB2, GABRB1, GABRG3, GALNT11, GALNT3, GATA1, GATA3, GBA1, GBF1, GCG, GDI2, GDNF, GET1, GGACT, GHRH, GHRHR, GIGYF2, GJB4, GLA, GLRA1, GLRB, GLUL, GNAI2, GNG3, GOLPH3, GPAA1, GPAM, GPC3, GPER1, GPR108, GPR12, GPR132, GPR151, GPR183, GPR55, GPR65, GPS2, GPSM1, GPSM3, GRAMD4, GRB10, GREB1, GREM2, GRIA3, GRID2, GRIK5, GRIN2C, GSDMB, GSDMD, GSK3B, GSS, GSTP1, GTF2H5, GTF3C5, H2AC16, H2AZ2, H2BC1, H2BC11, H2BC13, H2BK1, H3C1, H3C3, H3C8, HADH, HAO1, HAVCR2, HBEGF, HERPUD1, HES1, HEY1, HIF1A, HIGD1A, HINFP, HLA-DPB1, HLA-DQA1, HLA-DQB1, HLA-DQB2, HLA-DRA, HLA-DRB1, HMBOX1, HMCN2, HMGB2, HMGCS1, HMSD, HNF4A, HNRNPA0, HNRNPU, HOXA10, HOXA13, HOXB3, HOXC4, HOXC9, HP1BP3, HRC, HRG, HSD17B10, HSF1, HSF2BP, HSP90AA1, HSPA1L, HSPD1, HTR1B, HTR3C, HYAL1, HYCC1, ICA1, ICAM1, IDUA, IFITM1, IFITM3, IFNA10, IFNA16, IFNA2, IFNB1, IFNG, IFNL1, IFT20, IFT80, IGLL1, IKZF1, IL10RA, IL10RB, IL15, IL17RD, IL18R1, IL1A, IL1B, IL2, IL23A, IL23R, IL4, IL7R, ILK, IMMP1L, INCA1, INHBA, INO80C, INPP5D, INS, IPMK, IRGM, IRS1, ITGA2, ITGA4, ITGA5, ITGB1, ITGB1BP1, ITGB8, ITPKB, JAG1, JAK3, JPH4, JUP, KAT14, KCNB1, KCNB2, KCND1, KCNG1, KCNJ14, KCNMB4, KCNN4, KCNQ2, KDR, KEAP1, KIAA0319, KIF1B, KIF5A, KIF5C, KIFC1, KIFC2, KLF14, KLF6, KLHL20, KLHL21, KLK6, KLRC3, KMO, KMT2A, KMT5C, KPNB1, KRT16, KRT25, KRT32, KRT76, KRTAP19-8, KXD1, LAMB2, LCK, LDLR, LDLRAP1, LEP, LILRA5, LIN54, LMNA, LPAR3, LRGUK, LRP11, LRP5, LRRC38, LRRC45, LRRC52, LRRTM2, LRRTM3, LSM11, LSM7, LSS, LVRN, LYSMD3, LYZ, MAD2L1, MADD, MAFB, MAFK, MAGEA3, MAGEC3, MAGOHB, MAML2, MAP2K6, MAP3K20, MAP3K4, MAP6D1, MAPK1, MAPK12, MAPK14, MAPK3, MAPKAPK2, MAPT, MARCHF7, MARCO, MARK4, MBP, MCM9, MDM4, MED22, MEF2C, MEN1, MEOX1, MERTK, MESP1, METTL22, METTL3, MICAL1, MICU2, MISO1, MKNK2, MLXIPL, MMRN1, MMRN2, MOS, MOSMO, MPL, MRE11, MRPL20, MRPL35, MRPL55, MRPS34, MRRF, MSN, MSX1, MSX2, MT-ND5, MT1HL1, MTAP, MTARC1, MTHFD1L, MTM1, MTOR, MTSS2, MUC3A, MYH2, MYLIP, MYO6, MYOC, MYOF, NADSYN1, NAGPA, NANOS2, NANS, NAPRT, NARS1, NCBP2, NCKAP1L, NCR3, NDFIP1, NDP, NDUFAB1, NDUFAF2, NDUFS2, NDUFV3, NEB, NEFH, NEFL, NEK10, NEK2, NELFB, NELFE, NELL1, NEU4, NEXMIF, NF1, NFAM1, NFE2L2, NIPBL, NKX2-5, NKX3-1, NKX3-2, NLRC4, NLRP2B, NLRP3, NME3, NOG, NOL3, NOS1, NOTCH1, NPAS4, NPPB, NR0B2, NR4A3, NRG1, NRP1, NSMCE3, NT5M, NTRK2, NUBP1, NUDT10, NUDT19, NUMA1, NUP155, NUP35, NUP62, OBSL1, OCRL, OPA1, OPHN1, OPRD1, OPRM1, OR10J1, OR11A1, OR1J2, OR2C1, OR2T11, OR52E4, OR6C3, OR6K6, OR7A5, OR8A1, ORC2, OTUB2, OTUD1, OXTR, P2RX1, P2RY1, P2RY14, P2RY6, P4HA2, PACC1, PAEP, PAFAH1B1, PAK1, PAPPA2, PARP1, PCBD1, PCDHB7, PCDHGC4, PCMT1, PCSK1N, PCSK6, PDE2A, PDE8A, PDGFB, PDHB, PDK4, PDLIM1, PDX1, PDXP, PECAM1, PENK, PFKM, PFN4, PGAM1, PGAM2, PHF10, PHF8, PHKG1, PHOX2B, PI4KB, PIAS1, PICALM, PICK1, PIK3CD, PIK3R1, PIK3R4, PIKFYVE, PIM3, PIN1, PINK1, PIP4K2A, PIP4P2, PIP5K1B, PKLR, PKP2, PKP4, PLA2G10, PLA2G2A, PLA2G6, PLAA, PLAGL1, PLCB1, PLEC, PLEKHG1, PLET1, PLIN5, PLK1, PLPPR1, PLSCR3, POLK, POLR1G, POLR2J2, POU3F3, PPARD, PPAT, PPIA, PPM1B, PPM1F, PPP1CC, PPP2R1A, PPP2R5A, PPP2R5D, PREPL, PREX1, PRIMPOL, PRKAA1, PRKACA, PRKAR1B, PRKAR2B, PRKCB, PRKCD, PRKD1, PRKD2, PRKDC, PRKG2, PROK2, PRPF19, PRPS1L1, PRR7, PSMA2, PSMA6, PSMB10, PSMC2, PSMD11, PSME3, PTAFR, PTBP3, PTEN, PTGS2, PTK2B, PTP4A1, PTPN11, PTPN4, PTPRO, PYCARD, PYGO2, QARS1, RAB1B, RAB3GAP2, RAB43, RAB8B, RAC2, RAD51B, RAF1, RAG1, RALGAPA1, RANBP2, RANBP3L, RAP2A, RAPGEF6, RARA, RASSF2, RB1, RBM20, RBM4, RBPMS, RC3H1, RCOR2, RDH14, RECQL4, RET, RETREG1, RFC1, RFX3, RFX6, RHBDD2, RHO, RHOA, RHOF, RIC1, RICTOR, RIMS3, RINT1, RIPK2, RNASEK, RNF139, RNF166, RNF180, ROBO1, ROBO2, ROCK2, ROM1, RORB, RORC, RPA1, RPA2, RPL11, RPL17, RPL18A, RPL34, RPL35A, RPL4, RPS27L, RPS28, RPS6KA1, RPS6KA3, RSPO2, RTN4, RUNX1T1, RUNX2, RUSC1, RYK, RYR1, S100A8, S1PR1, SARM1, SART3, SAV1, SCN3B, SCN7A, SCNN1B, SCRIB, SDC1, SDC4, SDHD, SEC13, SEC16A, SELENON, SEMA4A, SEPTIN6, SERPINA12, SERPINA3, SERPINB3, SERPINF2, SERTAD1, SESN2, SF3B5, SFTPD, SGK3, SH2B3, SH3YL1, SHANK3, SHC1, SHCBP1, SHLD2, SHMT1, SIGLEC10, SIN3A, SIRT6, SIX1, SKA2, SKAP1, SKIL, SLC10A2, SLC12A8, SLC13A4, SLC14A1, SLC17A5, SLC1A7, SLC26A3, SLC30A10, SLC32A1, SLC35B4, SLC39A10, SLC39A14, SLC39A8, SLC4A11, SLC5A10, SLC5A2, SLC5A6, SLC9A1, SLCO1C1, SLIT2, SLMAP, SMAD3, SMAD4, SMAD5, SMARCA4, SMARCC1, SMARCD1, SMARCD2, SMC3, SMUG1, SNAP29, SNAP91, SNCB, SNTB1, SNX2, SNX8, SNX9, SOST, SOSTDC1, SOX4, SOX7, SOX8, SOX9, SP3, SPAG16, SPATA2, SPHK1, SPINK14, SPINT4, SPPL2C, SPPL3, SPTLC3, SRC, SRD5A2, SREBF1, SRR, SRSF6, ST13, ST3GAL3, STARD13, STC1, STK4, STOML2, STRN, STT3A, STT3B, STX1A, STX4, SULT1A4, SUN3, SUV39H2, SVIL, SYN2, SYNPO, SYNPO2, SYT11, SYT5, TACR2, TADA2B, TAF1, TAF12, TAF6L, TAF9, TAOK2, TARS3, TBC1D15, TBX1, TBX21, TBXA2R, TCAP, TCF7L2, TCIM, TDRD1, TDRD9, TECPR1, TEK, TENT4A, TESC, TET3, TEX101, TEX15, TEX261, TFEB, TFRC, TGFB1, TGFBR1, TGFBRAP1, TH, TIGIT, TIMP1, TINF2, TLL2, TLR4, TMED6, TMEM102, TMEM108, TMEM131L, TMEM183A, TMEM198, TMEM79, TNF, TNFAIP3, TNFRSF21, TNFSF10, TNFSF4, TNFSF8, TNIK, TNNI1, TNR, TOMM70, TOP2A, TOR1A, TPBG, TPCN1, TPCN2, TPP2, TPTE2, TRAM2, TRIM41, TRIM50, TRIM51G, TRIM6, TRIML2, TRPA1, TRPM2, TRPV1, TSLP, TSSK1B, TTC21A, TTC7A, TUBG1, TULP1, TWIST1, TWIST2, TYMP, UBB, UBE2J1, UBE2L3, UBOX5, UCP2, UHMK1, ULK1, UNC13D, UNC5B, UQCRH, URM1, USO1, USP33, USP51, UTP3, VASH2, VASP, VEGFA, VEGFC, VIL1, VPS13B, VPS33A, VPS33B, VPS37D, VPS39, VPS45, VPS4A, VRK3, VTI1A, WDR83, WFIKKN1, WNT1, WNT2B, WNT5A, WNT7A, WNT7B, WTIP, XIAP, XKR9, XPC, XPO1, XRCC6, YBX2, ZBTB7A, ZC3H12A, ZC3HAV1, ZFHX3, ZHX2, ZMYM2, ZNF483, ZNF534, ZNF580

Column: mmc5.xlsx-h_all_v2022_1_Hs_symbols-Unnamed_172
Genes (1112): A2M, ABL1, ABRAXAS1, ABRAXAS2, ACBD6, ACER3, ACP4, ACSL3, ACTA2, ACTC1, ACVR2B, ADAM15, ADCY10, ADGRB3, ADIPOQ, ADM2, ADNP, ADORA1, ADORA2A, AGER, AGL, AGO2, AGO4, AGT, AHCTF1, AHDC1, AICDA, AK7, AKAP5, AKR1A1, AKR1C3, AKT1, ALDOA, ALOX12, ALS2, ALS2CL, AMBRA1, AMIGO2, AMPD1, ANAPC2, ANGPT1, ANGPT4, ANGPTL3, ANKH, ANXA1, ANXA7, APBA1, APBB1, APOE, APOH, APP, ARAP1, ARAP3, AREG, ARF6, ARFGAP3, ARG2, ARHGAP22, ARHGAP40, ARHGAP6, ARID2, ARID5A, ARL13B, ARL3, ARMC12, ARPC3, ARRB2, ARSA, ASB15, ASB2, ASPH, ASPM, ATF2, ATG5, ATIC, ATM, ATP1A2, ATP1B1, ATP2A2, ATP2A3, ATP5MC1, ATP7A, ATP8B2, AURKB, AVPR1A, B3GNT5, BACH1, BAG1, BAG6, BBS1, BCL10, BCL11A, BCL2, BCL2L2, BCR, BDNF, BEST4, BGLAP, BIRC7, BLOC1S3, BMP2, BMP5, BMP8A, BNC2, BRCA1, BSN, BTG2, C1QB, C1QBP, C2CD5, C5AR1, CA2, CA7, CACNA1E, CACNA1I, CACNB4, CACNG6, CACTIN, CALD1, CAMSAP2, CANT1, CARHSP1, CASP4, CASR, CAT, CAV1, CAV2, CAV3, CBFA2T3, CBLN4, CBR3, CCKBR, CCL1, CCL14, CCL17, CCL2, CCL20, CCL21, CCL25, CCL5, CCL8, CCND3, CCR1, CCR2, CCR7, CD1E, CD274, CD34, CD44, CD74, CD9, CDC14B, CDC20, CDC42EP4, CDK14, CDKL5, CEACAM1, CENPS, CEP152, CEP290, CEP295, CEP44, CEP72, CER1, CETN2, CFAP20, CFAP210, CGA, CHMP2A, CHMP3, CHMP4B, CHP2, CIBAR1, CIC, CKAP5, CKM, CLCF1, CLCN5, CLDN3, CLDN4, CLDN7, CLEC12B, CLN8, CLNK, CLU, CLVS1, CMTM6, CNGB1, CNN2, CNOT1, CNOT10, CNR1, CNTFR, CNTN2, CNTN6, COL1A1, COL1A2, COL23A1, COL4A2, COL5A1, COL6A1, COMMD1, COMP, COPS9, COX6A2, COX6B1, COX7A2L, CPS1, CPT1C, CR1, CR2, CRACR2A, CREB1, CRISPLD2, CRTC1, CSF1, CSF2, CSNK1E, CSRP3, CST7, CTDSPL2, CTNNA1, CTNNBL1, CTNS, CTSB, CTSH, CTSL, CUL7, CX3CR1, CXCL3, CXCR1, CYLD, CYP1A1, CYP2C9, CYP2D6, CYREN, CYRIA, CYTH3, DAB2, DARS1, DCAF12, DCK, DCLRE1B, DCPS, DDIT4, DDX41, DGKQ, DGUOK, DHFR, DHFR2, DHRS3, DHRS7B, DHX16, DHX36, DIAPH1, DIAPH2, DLD, DLX5, DLX6, DMBX1, DMTN, DNAJC18, DNER, DNM2, DNM3, DNMT3A, DRD1, DRD2, DSCAM, DSPP, DUSP1, DUSP19, DUSP3, DYNC1H1, DYNC2H1, DYNC2I2, DYRK2, E2F1, E2F2, ECE1, ECHDC1, ECM2, ECPAS, EDN2, EEF1D, EEF1E1, EFNB1, EGF, EGLN2, EGR1, EHD2, EIF4B, EIF4E, EIF4ENIF1, ELAVL2, ENG, ENPP1, ENPP3, ENTPD5, EPGN, EPHA3, EPHA7, EPHB2, EPS8L1, EPS8L2, ERBIN, ERCC1, EREG, ERN1, ESR1, ETV2, EXOC3L4, EXOC6, EXOSC5, F2R, F2RL1, F3, F8A3, FABP1, FABP4, FADD, FAIM, FAM169A, FAM3B, FANCE, FBXO21, FBXO44, FBXO5, FCER2, FCGR2B, FDXR, FES, FFAR2, FGF13, FGF16, FGF17, FGF2, FGF5, FGF7, FGF8, FGFBP1, FGR, FHOD1, FLT1, FN1, FNTA, FOS, FOXP3, FSCN1, FTH1, FUCA1, FURIN, FUT1, FUT3, FUT8, FXYD1, FYCO1, FZD2, FZD5, FZD8, FZD9, G6PC1, G6PC2, GABARAP, GABRB2, GADD45A, GAMT, GAPVD1, GARIN2, GATA2, GATA4, GBP7, GBX1, GCC2, GCH1, GCLC, GCN1, GCNT4, GDPD4, GFAP, GFRAL, GGA1, GGH, GH1, GIP, GIT1, GJA1, GJA5, GJB2, GJB3, GLB1, GLIS2, GLP1R, GLRA3, GNAI3, GNB3, GNG13, GNG3, GNL3, GOLGA6A, GP1BA, GPM6A, GPR119, GRB7, GREM1, GRIA4, GRIN1, GRIN2D, GRN, GSK3A, GSTA1, GSTM3, GUCA1A, GUSB, H1-10, H2AB1, H2AC6, H2AC7, H2BC18, H2BC21, HAGH, HAMP, HCAR2, HCN1, HDAC3, HDAC7, HDAC9, HEATR1, HECW1, HEG1, HES1, HES5, HES7, HEY2, HFE, HIF1A, HK1, HLA-DQB1, HLA-DQB2, HLA-DRA, HLA-DRB1, HLA-DRB3, HLA-E, HLCS, HMGCL, HMGCS2, HMGN2, HMMR, HOOK1, HOXA1, HOXA13, HOXA7, HOXB2, HOXC11, HOXC5, HP, HSP90B1, HSPA13, HSPA2, HSPA5, HSPA8, HSPD1, HSPE1, HTRA2, HUS1B, IAPP, ICOSLG, IDI2, IFNA13, IFNA2, IFNG, IFNK, IKBKB, IL12A, IL12B, IL13, IL17A, IL1B, IL23A, IL23R, IL25, IL27RA, IL31RA, IL34, IL7R, IL9, ILDR1, IMPA1, ING1, ING3, INHA, INHBB, INO80, INO80E, INPP5E, INPP5K, INPPL1, INSL3, INTS7, IQSEC2, IQSEC3, IRF6, IRF7, IRS2, IRX2, IRX3, ISL1, ITGA9, ITGAV, ITGB1BP1, ITGB3, ITPKA, ITSN2, JADE1, JAK2, JMJD4, KAT8, KAZN, KBTBD8, KCNA1, KCNAB1, KCNC2, KCND2, KCNE2, KCNE5, KCNG3, KCNH1, KCNJ15, KCNJ2, KCNK10, KCNQ1, KCNQ3, KCNQ4, KCTD1, KDM4A, KHDC4, KHDRBS3, KIAA0319, KIF20B, KIF3B, KIF5B, KIT, KLC3, KLF4, KLHL10, KLHL22, KLRD1, KPNA2, KPNB1, KREMEN1, KRT34, KRTAP27-1, KYAT1, L3MBTL3, LAG3, LAMA2, LAMB3, LAMB4, LAMTOR2, LANCL2, LARS1, LCE6A, LCN1, LEF1, LEP, LGALS3, LGALS7B, LGR4, LGR6, LHX2, LIPC, LOX, LPAR1, LRRC55, LRRTM1, LTAP1, LTF, LYN, LZTFL1, MAGEA6, MAGI1, MAN2A1, MAP10, MAP2K6, MAP3K1, MAP3K20, MAP3K5, MAP3K7, MAP4K2, MAPK1, MAPK14, MAPK8, MAPK8IP1, MAPKAPK5, MARVELD2, MATN1, MAVS, MBD5, MBOAT7, MCF2, MCTP1, MDM2, MED1, MED25, MEIOB, MEOX2, METTL21C, MFF, MFGE8, MGST2, MIF, MIIP, MINAR1, MINK1, MLC1, MMD2, MMP8, MMP9, MORF4L2, MOSPD2, MPC1, MRE11, MREG, MRPS17, MSH6, MSR1, MSRA, MT-ND6, MT1A, MT3, MTHFD2, MTHFR, MTMR10, MTMR14, MTPN, MTSS2, MTURN, MTX3, MUC1, MX1, MYH3, MYH9, MYL2, MYL9, MYLK2, MYOCD, NAF1, NALF1, NCCRP1, NCF2, NCKIPSD, NCOA6, NDFIP1, NDST3, NDUFAF6, NDUFAF8, NDUFB1, NEDD9, NEFL, NEGR1, NEIL2, NELFE, NEXN, NFAM1, NFE2L2, NFKBID, NKX6-3, NLRC5, NLRP3, NME4, NME8, NMT1, NOG, NOS2, NOTCH1, NPC1, NPHS2, NPM1, NR1D1, NRG1, NRP1, NSMCE2, NSMCE3, NTN1, NTRK2, NTSR1, NUDT1, NUDT21, NUP210, NUP62, NYNRIN, OASL, OCIAD2, OPA1, OPRM1, OR10H3, OR2T6, OR51B5, OR51E2, OR51L1, OR52N2, OR6N1, OR7C1, OR9A2, ORC4, OSBPL2, OSCP1, P2RX1, P2RX3, P2RX4, PAFAH1B1, PAK1, PAK2, PANK1, PARP16, PASD1, PBXIP1, PCCA, PCDHA9, PCDHB6, PCNA, PCSK5, PCSK9, PDCD1LG2, PDE3A, PDE4A, PDE4D, PDE4DIP, PDE9A, PDGFD, PDGFRB, PDIA2, PDK1, PEF1, PFKP, PFN1, PFN4, PGD, PHACTR1, PHAX, PHEX, PHLDA2, PIAS4, PIBF1, PIGO, PIGU, PIGZ, PIK3CA, PIK3R2, PIN1, PIP4K2A, PIWIL3, PKD1, PLA2G3, PLA2G5, PLA2G6, PLD4, PLEKHN1, PLG, PLIN3, PLOD3, PLPP3, PLSCR4, PLXNB2, PLXND1, PMAIP1, POLDIP2, POLDIP3, POLR2F, PON1, POR, PPARD, PPARG, PPP1CA, PPP1R3G, PPP2CA, PPP2R2C, PPT2, PRDX2, PRIM2, PRKAA1, PRKAR2A, PRKCE, PRKCG, PRKDC, PRKG1, PRMT2, PRMT8, PRNP, PRSS54, PRSS56, PRXL2C, PSEN1, PSMB3, PSMB8, PSME2, PSME4, PTEN, PTGFRN, PTGS2, PTH1R, PTPN1, PTPN11, PTPN20, PTPN6, PTPRD, PUF60, PYDC2, PYY, QKI, QRFPR, QRICH1, RAB11B, RAB11FIP3, RAB12, RAB18, RAB33B, RAB39B, RAB3IP, RAB8A, RAC3, RAG2, RANBP1, RANBP2, RARB, RASGRP3, RASGRP4, RASL10B, RB1CC1, RBFOX1, REC8, RECK, REEP3, RELA, REM1, REN, REXO4, RFC2, RFFL, RFWD3, RGL4, RGN, RHBDD1, RHEB, RHOB, RHOG, RILPL2, RIN3, RIOK3, RIPK1, RIPK2, RIPOR1, RND1, RNF10, RNF185, RNF187, RNF20, RNF215, ROBO2, ROCK1, RORB, RORC, RPA3, RPA4, RPGR, RPL15, RPL24, RPL7A, RPS29, RPS3, RPS6KA2, RPS7, RRM1, RTKN2, RUNX1, RXFP2, RXRA, S100A8, S100A9, S1PR1, SAA1, SAMD14, SAMD4A, SAMHD1, SAT1, SBNO2, SCAI, SCARA3, SCARB1, SCN5A, SCN8A, SCNN1D, SCYL2, SELE, SEMA3F, SEPTIN14, SERPINA1, SERPINB3, SERPINB6, SERPINE1, SFRP1, SFRP4, SFSWAP, SGO2, SH3GLB1, SH3PXD2B, SH3RF1, SHH, SHISA7, SHMT1, SHMT2, SHPRH, SHROOM1, SHTN1, SIGLEC8, SIRT6, SKA1, SKI, SKP1, SLAIN1, SLC13A3, SLC15A4, SLC16A1, SLC17A5, SLC1A4, SLC22A11, SLC23A2, SLC24A5, SLC25A14, SLC25A21, SLC29A4, SLC2A8, SLC30A7, SLC39A11, SLC39A5, SLC39A8, SLC45A3, SLC4A5, SLC5A3, SLC9A2, SLC9A7, SLIT2, SMAD1, SMAD2, SMAD4, SMAD6, SMARCB1, SMARCC2, SMARCD2, SMARCD3, SMC3, SNAP23, SNCA, SNX10, SNX33, SORL1, SOS1, SOX10, SOX11, SOX7, SOX9, SPAG17, SPATC1L, SPP1, SRC, SRD5A1, SRPK1, SSH1, ST8SIA6, STAT3, STEAP1, STING1, STK36, STOX1, STX12, STX3, STX8, SUFU, SWAP70, SYK, SYN3, SYNDIG1, SYNJ1, SYNPO2, SYT6, SYT9, SYTL4, TACR3, TAF1, TAF10, TAF9, TAFA2, TANGO2, TAPT1, TBC1D21, TBC1D28, TBC1D2B, TBX1, TBX21, TBX6, TCF7L2, TCHP, TCIRG1, TEKT1, TENM3, TESK1, TFAP4, TGFA, TGFB1, TGFB1I1, TGFBR2, TH, THBS1, THEM4, TIAM2, TICAM1, TIGAR, TIGIT, TMBIM6, TMEM102, TMEM170A, TMIGD3, TMPRSS2, TMPRSS7, TMUB1, TNFRSF4, TNNI3, TNXB, TOGARAM2, TOMM7, TOP2A, TOR1AIP1, TP53, TP53BP1, TP63, TPK1, TRABD2A, TRAF1, TRAF2, TRAF6, TRDMT1, TREM2, TRIB2, TRIM37, TRIM39, TRIM5, TRIM64, TRIOBP, TRIP12, TRMT1L, TRPA1, TRPC4AP, TRPV1, TSSK6, TUBA4A, TUBA8, TUBAL3, TUBB, TUT4, TWSG1, U2AF1, UBA52, UBAC2, UBE2B, UBE3A, UBQLN4, UBR3, UBXN8, UHRF2, ULK3, UMPS, USP22, USP34, UTP11, UTP20, UTRN, VAMP8, VAV1, VCP, VDAC1, VEGFD, VMA12, VPS33B, VPS4A, VSTM2L, WAC, WASHC2C, WDTC1, WNT2, WNT3A, WNT4, WNT9A, XDH, XIAP, XIRP2, YTHDF2, YWHAG, ZBED1, ZBTB1, ZBTB7B, ZC3H12D, ZDHHC15, ZDHHC17, ZDHHC7, ZFP36, ZFP36L1, ZNF207, ZNF354B, ZNF578, ZNF782, ZP1, ZXDC

Column: mmc5.xlsx-h_all_v2022_1_Hs_symbols-Unnamed_173
Genes (1110): A2ML1, AAAS, AASDHPPT, ABL1, ABLIM1, ACE2, ACSL4, ACSL5, ACTB, ACTG2, ACTL6A, ACTN2, ACVR1C, ACVR2B, ACVRL1, ADAM17, ADAM9, ADGRE2, ADH5, ADORA1, ADRA1A, ADRA2A, ADTRP, AFDN, AFP, AGAP6, AGT, AGTPBP1, AHNAK, AIF1, AJAP1, AKAP5, AKAP8L, AKNA, AKT1, ALAD, ALKBH1, ALOX15, ANAPC4, ANXA1, ANXA11, ANXA2, AP5Z1, APLP2, APOA1, APOA5, APOBEC1, APOBEC3B, APOE, APP, APPL1, AR, ARF6, ARG1, ARHGAP32, ARHGAP44, ARHGDIA, ARL6IP1, ARPC2, ARPC5L, ARRB2, ARSB, ASCL1, ASXL1, ASZ1, ATAD3B, ATF2, ATF6B, ATOH1, ATP1B3, ATP2B1, ATP2C2, ATP5F1E, ATP5PO, ATP6AP1, ATP6V0B, ATP6V0C, ATP8A2, ATXN10, AUH, AUNIP, AURKB, AZU1, B2M, BAP1, BBS1, BBS2, BBS4, BCAR1, BCL10, BCL7C, BCLAF1, BCR, BGN, BHLHE40, BID, BIRC5, BLOC1S1, BMP1, BMP2, BMP4, BMP6, BMPR2, BPNT2, BRIP1, BRK1, C14orf39, C1QC, C1R, C3AR1, CA8, CACNA1F, CACNA2D3, CACNB4, CADM1, CALCA, CAMLG, CAPG, CAPN7, CARD16, CARD8, CARTPT, CASP5, CAT, CAV3, CAVIN1, CBLL1, CCBE1, CCK, CCL15, CCL18, CCL2, CCL21, CCNE1, CCNY, CCR7, CCT5, CD200R1, CD207, CD36, CD4, CD74, CD79A, CDC14A, CDC25B, CDC37, CDC73, CDCA2, CDH1, CDKN1C, CEBPA, CELA2A, CES2, CFAP221, CFAP65, CFI, CFLAR, CHMP4B, CHMP4C, CHN2, CHST15, CHTOP, CHUK, CLASP1, CLASP2, CLCA1, CLEC12A, CLEC16A, CLEC4G, CLN3, CLOCK, CLTA, CMPK2, CNGA1, CNKSR3, CNNM4, CNR1, CNTN1, COA3, COBL, COL4A3, COL6A3, COL8A1, COPRS, COPZ1, COQ3, CORO1C, CPNE2, CPNE5, CPSF6, CPT2, CRACD, CRBN, CREBBP, CRKL, CRLF1, CRYGN, CSF1, CSF2, CSF3R, CSPG4, CTNNA1, CTNNA2, CTNNB1, CTSB, CTSD, CTSK, CTSZ, CUL4B, CUZD1, CWC15, CX3CL1, CXCL6, CXCL8, CXCR4, CYCS, CYP27B1, CYP2C18, CYP2E1, CYP4F8, CYSLTR2, CYTH4, DAGLA, DAXX, DAZ1, DAZ3, DBI, DCAF6, DDIAS, DDR2, DDX3X, DEFA1B, DEGS2, DENND1B, DENND1C, DENND4C, DGAT2, DHODH, DHRS7C, DIAPH2, DIS3L2, DISC1, DLD, DMBT1, DMRT1, DMTN, DNAH5, DNAJB2, DNAJC5, DNASE1, DNMT3A, DNMT3B, DPAGT1, DPPA5, DRAXIN, DRD5, DSCAML1, DTNBP1, DUSP3, DVL1, DXO, DYNC2H1, E2F2, EARS2, ECM1, EDC4, EDN1, EDNRA, EFNA1, EFNA5, EGFR, EGLN3, EID3, EIF2AK2, EIF2AK4, EIF2B4, EIF2S1, EIF3M, EIF4E, EIF6, ELAVL1, ELOB, EMC6, EML1, EML3, EMP2, ENG, ENO1, ENPP1, EPB41L3, EPC2, EPHA2, EPHA4, EPHA8, EPHB3, ERCC2, ERF, ERO1A, ESR1, EVL, EXOSC3, EXT1, F3, F7, FA2H, FABP1, FABP4, FADD, FADS1, FANCB, FANCM, FBP1, FBXO40, FBXO8, FCGR1A, FCGR2B, FCN1, FCN3, FDXR, FER, FEZ1, FFAR4, FGD1, FGF1, FGF11, FGF13, FGF16, FGF2, FGFR1, FGFR4, FIGNL1, FLCN, FLRT3, FLT3, FMN2, FMR1, FN3K, FOS, FOXL2, FOXP1, FOXP2, FPR2, FSTL4, FUOM, FUT4, FUT8, FXR2, FZD10, G6PC1, G6PD, GAB1, GAB4, GABPA, GABRA5, GABRB3, GABRE, GABRQ, GADD45A, GALNT17, GALT, GAPDH, GAS2, GATA3, GATA6, GCA, GCG, GEM, GFAP, GFRAL, GGCX, GGH, GH1, GH2, GID8, GJA1, GJA5, GJB2, GJC2, GLB1, GLI1, GLI2, GLS2, GLUD1, GM2A, GMFB, GNA12, GNAL, GNAT3, GOLGA8A, GOLIM4, GOLPH3L, GOSR1, GPAT3, GPCPD1, GPER1, GPS2, GPX1, GPX6, GRHL2, GRHL3, GRID1, GRIN2A, GRIP1, GRM1, GRN, GRPEL2, GSDMC, GSK3B, GSR, GSTM1, GSTM2, GUCY1B1, GZMA, H2AC4, H2AL3, H2AX, H2BC26, H2BC6, H3-3A, H4C15, H4C9, HABP4, HADHA, HAVCR2, HBEGF, HCAR2, HCN3, HCRT, HHATL, HIP1R, HIPK1, HK2, HLA-A, HLA-DRA, HLA-DRB1, HLA-DRB3, HLA-DRB4, HLA-F, HLF, HMGB1, HMGCS2, HNF4A, HNF4G, HOMER1, HOXA2, HOXB1, HOXB4, HOXC13, HOXC6, HOXD3, HRAS, HRNR, HSBP1, HSFY2, HSP90AA1, HSPB8, HTN1, HTR1B, HUWE1, HYAL2, IDH2, IFNA14, IFNB1, IFNG, IFNW1, IFT122, IFT70A, IGF1, IGF2R, IKBKB, IL10, IL12B, IL1A, IL1B, IL2, IL20RB, IL21, IL22, IL33, IL36R, IL4, IL5, IL6ST, IMPA2, ING5, INHA, INHBA, INKA1, INO80, INPP5D, INS, INSIG1, INTS1, ISCU, ISL1, ITGAM, ITGB1, ITGB3, ITIH3, ITPKC, JAGN1, JAK2, JAK3, JUN, JUNB, KANSL1, KARS1, KAT2B, KCNA5, KCND3, KCNE4, KCNH2, KCNH8, KCNJ12, KCNJ16, KCNK1, KCNQ2, KCNS1, KCTD6, KDF1, KDM4D, KDM5A, KDR, KHDRBS1, KIF1A, KIF20A, KIF20B, KIF21B, KIF5C, KIFC1, KIR2DL4, KLF10, KLF15, KLF4, KLHL25, KLRK1, KNTC1, KPNA3, KRTAP16-1, KRTAP4-11, KRTDAP, LAMC1, LAMP1, LARP7, LATS1, LBH, LBP, LEAP2, LEF1, LEPR, LEPROT, LETM2, LGALS1, LGALS9, LGALS9C, LGMN, LHCGR, LIG4, LIPA, LMBR1L, LMNB1, LMTK2, LOXL1, LPAR1, LPIN3, LRFN4, LRIG2, LRRC10, LRRC8A, LRRTM3, M6PR, MAD2L1, MAGEA3, MAGI1, MAMSTR, MAP10, MAP2, MAP3K3, MAPK11, MAPK14, MAPT, MARVELD3, MATN2, MBLAC1, MBOAT1, MCM9, MDK, MED13, MEGF8, MELTF, MEN1, METTL17, MGARP, MGST3, MIGA2, MINPP1, MIXL1, MKKS, MMP20, MNAT1, MOV10L1, MPC1L, MPP2, MRGPRX2, MRPL44, MRPL49, MRPS11, MSR1, MSTN, MT1B, MTAP, MTR, MTSS1, MX1, MYC, MYCBP2, MYH4, MYL3, MYL9, MYOC, MYOCD, NBL1, NCDN, NCF4, NCK1, NCK2, NCOA3, NCS1, NDE1, NDUFA1, NDUFA11, NDUFAF2, NDUFB2, NDUFB4, NDUFS3, NELL1, NEU4, NF1, NFE2L1, NGF, NHERF1, NHERF2, NKX3-1, NLE1, NLRP1, NMB, NME5, NNMT, NODAL, NOL3, NPC1, NPHP3, NPPC, NPY4R, NQO1, NSF, NSG1, NTRK1, NTSR1, NUDT2, NUP35, NUP62CL, NYAP1, OCEL1, OGT, OLFM3, OPRK1, OPRM1, OR10AG1, OR10G3, OR10J5, OR1L4, OR2A14, OR52N1, OR5AS1, OR8B8, ORC5, ORMDL1, ORMDL3, P2RX1, P2RX3, P2RX7, P2RY1, P2RY12, PAGR1, PAK3, PAK5, PALM, PAQR3, PARD6A, PARP14, PATZ1, PAX2, PCCB, PCDHB4, PCLO, PCSK6, PDE1B, PDE3A, PDE3B, PDE4B, PDE5A, PDGFB, PDGFRA, PDK2, PDLIM3, PDLIM7, PDPK1, PEX1, PF4, PF4V1, PFDN5, PFN3, PGAP4, PGK1, PHB1, PHKA1, PHKG1, PHYH, PICALM, PIK3C2B, PIN1, PINK1, PINX1, PIP5KL1, PIRT, PJA2, PKD2, PKHD1L1, PKP1, PLA2G10, PLA2G1B, PLA2G2D, PLB1, PLBD2, PLCB3, PLD4, PLK1, PLN, PLPP4, PLSCR1, PLVAP, PLXNA3, PML, POLDIP3, POLR1F, POLR2A, POLR2F, POLR2I, POLR3K, POMC, POMZP3, PON3, PPARGC1B, PPME1, PPP1CA, PPP2CB, PPP2R5B, PPP2R5E, PRDX2, PRKAA1, PRKAA2, PRKAG1, PRKAR2B, PRKCE, PRKCG, PRKCZ, PRKN, PRMT2, PROX1, PRRX1, PRSS48, PSEN2, PSMA1, PSMA2, PSMA3, PSMA8, PSMB10, PSMB8, PSMC5, PSMD12, PSMD13, PSMD2, PSMD6, PSPH, PTCH1, PTK2B, PTK6, PTPN2, PTPN6, PTPN7, PTPRN, PTPRS, PYHIN1, QTRT1, RAB18, RAB29, RAB39A, RAB3IP, RAB40AL, RAB7A, RAD51, RAD54B, RAET1E, RAN, RANBP1, RAP1B, RAP1GDS1, RAP2A, RAPGEF2, RASA3, RASIP1, RB1, RBM10, RBM46, RBP4, RBX1, RCE1, RCVRN, RELL1, RELN, REV1, RFC3, RFX4, RGCC, RHO, RHOA, RHOC, RHOXF1, RIMOC1, RIMS4, RIPK2, RNF128, RNF7, RNGTT, ROCK2, RP1, RPA2, RPIA, RPS12, RPS23, RPS4Y2, RPS6KB1, RPS7, RRBP1, RREB1, RRM2, RRP7A, RSAD2, RSPO1, RSPO2, RXRA, RYK, RYR1, S100A8, SASH1, SCARB2, SCIMP, SCIN, SCLT1, SCN9A, SCNN1A, SCNN1G, SCP2, SDAD1, SDCBP, SDR16C5, SDR42E1, SEC23A, SELENOS, SELP, SEMA4A, SEMA4C, SEMA5A, SENP1, SEPTIN7, SEPTIN8, SERBP1, SERINC1, SERP1, SERPINB4, SERPINB6, SEZ6, SF3B2, SFR1, SFRP1, SFT2D1, SFTPA2, SH3PXD2A, SHANK1, SHISA8, SHISA9, SHMT2, SIGLEC10, SIGLEC12, SIN3A, SIRT1, SIRT7, SKOR1, SKP1, SLBP, SLC11A2, SLC19A1, SLC1A1, SLC22A15, SLC25A1, SLC25A12, SLC25A14, SLC25A23, SLC25A4, SLC25A5, SLC25A51, SLC26A3, SLC26A6, SLC35F3, SLC37A2, SLC61A1, SLC9A3, SLC9C2, SLN, SMAD2, SMAD3, SMAD7, SMARCC1, SMARCD1, SMARCE1, SMC3, SMURF1, SNX15, SNX21, SNX3, SOCS1, SOCS5, SOD1, SORBS2, SOSTDC1, SOX11, SPAAR, SPATA2, SPDL1, SPINDOC, SPN, SPP1, SPTAN1, SPTBN4, SRARP, SRC, SRD5A2, SREBF1, SRF, SRPK2, SRRM4, SRSF10, SRSF6, SRY, SSTR5, ST6GAL1, STARD4, STAT1, STAT5B, STK11, STK3, STK32A, STOM, STX4, STX5, STXBP5, SULT2A1, SUN2, SVBP, SYNCRIP, SYNE2, SYNGAP1, TAAR5, TADA2B, TAF11, TAF2, TARS3, TBC1D10B, TBC1D20, TBC1D21, TBC1D5, TBCA, TBCE, TBL3, TBX2, TBX3, TCF23, TDRD7, TERF1, TFPI2, TGFB1, TGFB2, TGFBR2, THBS4, THOC3, THUMPD3, THY1, TIFAB, TIGAR, TIMP4, TIRAP, TKFC, TMC8, TMED9, TMEM120A, TMEM161A, TMEM9B, TMPO, TMTC1, TNF, TNFAIP3, TNFRSF14, TNFSF4, TNRC6B, TOMM22, TONSL, TOP2B, TOR1AIP1, TP53BP1, TPH1, TPK1, TPPP2, TPR, TRAF2, TRAPPC13, TREM2, TRIM33, TRIM4, TRIM51G, TRIM59, TRMT10A, TRPA1, TRPM2, TRPM4, TRPV1, TRPV2, TRPV5, TSHB, TSKU, TSLIG3B, TSPYL2, TTC21B, TTF2, TTK, TTLL3, TTR, TUBA8, TUBB6, TYK2, TYROBP, TYW1B, UBA52, UBASH3B, UBE2Q1, UBE2S, UBXN7, UFL1, UHMK1, ULBP3, ULK1, UNC5CL, UNC5D, URI1, USP15, USP7, VAC14, VAMP4, VASH1, VCP, VIL1, VKORC1L1, VPS13C, VPS4B, VPS72, VTN, WASL, WDFY2, WDR18, WDR3, WDR5, WDR59, WEE1, WFS1, WNK4, WNT10B, WNT16, WNT3A, WNT5A, WRNIP1, XCR1, YBX3, YWHAH, ZBTB1, ZBTB16, ZBTB20, ZBTB7A, ZBTB7B, ZC3H12A, ZDHHC18, ZDHHC7, ZFAND2B, ZFYVE19, ZNF418, ZNF572, ZNF684, ZP4, ZSWIM2, ZSWIM8, ZUP1
